Paper: PMC4026268
Gene lists read by software from the paper's tables and supplementary files (Rummagene). Names were converted to human gene symbols, whatever the organism studied; row order is not kept.

Column: v1.xml-Table_I-
Genes (5): C2 C3 C4A C5 C6
